Paper: PMC8987207 (part 4 of 6)
Gene lists read by software from the paper's tables and supplementary files (Rummagene). Names were converted to human gene symbols, whatever the organism studied; row order is not kept.

Column: DataSheet_1.xls-TF_targets_Fig_2A-HEB_CCRFCEM_ChIP-seq
Caption: Advanced qPCR mix (Wisent). Primer sequences used for specific mRNA amplification are listed in **Supplemental Table S1**  Click here for additional data file
Genes (2451): TECPR2, RASSF5, PYM1, ATP4A, CGGBP1, PCBP4, GLRX, P2RX4, MCHR1, TSTD1, C1GALT1, TSHR, B2M, PDZD4, C10orf95, CXCR4, LZTS1, PHF10, SAG, PTK7, JPT1, PTPA, PPARA, SIT1, CINP, TRMT1, EVPL, SERTAD4, INPP5B, FNDC11, CLCNKB, IGFALS, TGM1, GRAMD2A, LMNB2, PRIM2, MYO7B, ENTREP3, COL20A1, PLCB1, CCDC78, HKDC1, MCEMP1, PXYLP1, FCER2, ANKEF1, S100A4, OBSL1, ACRBP, CHCHD2, PTBP3, SIRPB2, HPCAL1, MCAT, ATL1, PSME2, IL17RA, LMNTD2, APRT, RHOH, UBE2D3, LPGAT1, INSRR, VPS11, NFAM1, ACSS2, SPPL2B, HMGB2, ITGA7, DHTKD1, ST3GAL4, FAM171A1, IRF2, UBQLN1, MRPL40, TLE1, PATZ1, SPAG7, ETV5, HMHB1, TBX10, ZBTB7C, PIK3C2B, JUNB, TRIM67, SLC6A3, ITGB2, IQCE, TTYH3, SCN8A, AMPD3, RSPH1, RACGAP1, SIGLEC16, TNNT3, TUBA4A, SLC25A11, ABTB2, HECTD3, CPT1A, GFOD1, STAU2, LY6H, GXYLT2, CSRNP1, TNRC18, CEP104, KLF13, STOML1, HSPA4, SFSWAP, TWF2, PACS2, ASTN2, CDHR2, RAB37, PFDN2, FASTKD5, STAU1, FADS2, RAI1, DIPK1A, PSMD11, PDE9A, PGK1, ACVR1B, SLC1A4, METRN, RNF168, ID3, RABL6, SERPINF1, NTSR1, ANKRD23, PLCD3, HYDIN, RBFOX2, KDM2A, CRYBA2, USP38, DSG2, ALDH3B1, RAD51D, MYO7A, PARG, STARD10, GAL3ST4, FBXO17, FCMR, TAMALIN, CCDC63, THSD7A, KCNH2, MDM4, VWA3B, LGALS9, CALM2, MMP28, TFAP4, NFYB, LAPTM5, HSF2BP, CD151, NAPA, CUBN, ZSWIM5, CYP2U1, PKNOX2, YPEL1, SSTR3, EEF2K, HMOX2, LRRC25, WDR88, CHST2, GALNT9, COL13A1, CCDC57, PPP1R16B, PSME4, PTPRC, MOB4, ADGB, RTP5, IDUA, IL17RB, SAMD11, PRKN, WFIKKN1, DICER1, RAPSN, CFAP299, PARP6, TSPEAR, H6PD, TRRAP, TMEM91, RPS24, CPNE7, FAT3, H2AC4, HDDC3, NYAP1, INIP, PTPRJ, KRTCAP2, ZNF423, NAXE, ALDH1A2, SMIM29, IL27RA, PDCD10, ARHGAP20, TMC2, PTRH1, GATD3, FOXS1, TNFAIP3, TIMP2, ZNF462, DPYD, HTRA4, PPM1G, CD48, EFEMP2, DAD1, SIX5, FBRSL1, WDR81, RBM38, USP36, HELZ2, CLNK, GPRC5C, PCNX2, GP5, SLC35E3, BIRC2, TMEM130, PLEKHG6, RALGAPA1, CAPG, PRKDC, LSM4, CCM2, SEC24C, GNAL, CABIN1, MOB3A, BBC3, ADSS1, ATRN, SWAP70, STAM, FAM174C, VSIG4, GNA11, ANKRD39, GPR15LG, SOX7, DAZAP2, KAT6A, ADAM8, GSDMD, GGA1, BORCS5, C12orf57, CD99L2, CCL1, ZNF513, COLQ, FAM167A, HNRNPA0, GRAP2, DNAI1, TCF7, HADH, CCDC191, GFI1, SNX17, VPREB1, PPM1N, FAM117A, EAF2, HRH3, ZFTRAF1, PITPNM1, USP13, TRAPPC11, DNAJC4, ACOT11, PVRIG, CHSY1, UROD, LAMB4, CNNM3, NFE2, NPDC1, YY1, ARSG, ACBD4, GGA2, PLAGL1, NFATC1, CCDC69, PIH1D1, PLAAT4, MED26, IL40, RFX1, CDK11B, GP1BA, SCARF1, HSPB9, SPOCK3, DRC7, PHRF1, HAL, OCEL1, DNAH2, GCNA, MSRA, ADAM33, TUBA4B, CHAT, SLC2A6, GET3, DNM1, KPTN, SACM1L, FNDC3A, PLEKHG1, EFNA4, ZC3H3, ACOT13, ADORA2A, FBXO15, UST, TBC1D22B, SLC9A8, NAT16, PLXDC1, ACTN4, PDE6B, ARHGAP27, DNAH10, MTCH1, GATA2, RRBP1, KLF12, UTRN, MAN1B1, NUP43, NUP98, FAT1, KAZN, LRFN2, PRKCQ, SLIT1, DENND6B, RAE1, TRIP4, SNPH, AJAP1, MYB, CCNJL, VPS16, TTK, TLCD1, AP5M1, ST6GALNAC3, ETS1, CD276, MYT1L, IL17D, LYL1, MATN4, UBXN2A, PCNA, STK38, PDE4D, CLRN3, BICDL2, CEP128, TM4SF20, MRPL10, SLC29A4, ATP13A3, TMEM151A, PCCA, TSPAN7, LPAR5, YDJC, PI16, RAB36, PLEK2, NUP210, GDF15, PSMA6, MIX23, NECTIN2, WFS1, MYO15A, KRI1, PHEX, ZNF488, HDAC4, PNPLA2, LAMP3, SLC49A3, FMO1, STXBP2, PTPRM, TUBGCP2, IQGAP2, NR5A2, ARHGAP4, RBM15B, ZDHHC3, ADAM15, KRTAP5-9, CRLS1, EVL, THAP9, GNA12, PRXL2B, FOXK1, RTP3, SLC11A1, MCF2L2, EP400, RAPGEF1, ANKZF1, LTF, XPO7, TANC2, NGFR, SLC22A23, LAMA3, HNRNPM, DAPK1, WDR37, ERG, BCAT2, USP7, PLCB3, IDH3A, TSR3, RANBP3, AFF3, LMTK3, KLHL7, MAEA, INPP4A, UBE2D4, C20orf204, PCED1B, DNAJB12, TMEM141, CHMP7, GAS7, OSBPL10, LASP1, WNT1, MBP, SIAH2, TLK2, OSBPL2, DLL4, ELF4, CHRDL2, UBE2V1, RXRG, HDAC7, IKBKB, SMAGP, NFIX, JUND, TMEM184A, ITGB5, CDKAL1, PLCE1, ERMP1, ANKRD11, PTER, WDR24, SLC17A9, TMEM198, POFUT2, SLC16A6, PRDM15, TCF12, PKIB, SATB1, MAFB, ARHGAP30, GPR68, ARV1, SLX1A, CRACR2A, MRTFB, FKBP2, CLPTM1L, HSPBP1, EEIG1, HID1, LRP11, DZANK1, DCBLD1, EEF1A1, SRMS, HFM1, APOBEC1, SMYD3, LARP1, SOBP, IL21R, ERMARD, PTPN7, MYBPC3, DRAXIN, TRAPPC9, RNASEH2A, HIBCH, CHRNA9, PLIN3, MMEL1, C17orf67, SDCBP2, CHPF, RRM2, RAB1B, TTF2, SDK2, ITGA9, BEAN1, SCYL1, PILRB, ELFN2, C1RL, FANCM, CC2D1A, PTGDR, UNC45A, NAA11, RIPOR2, ZFPM1, LTA4H, ARHGEF12, TENT4A, CCNY, CYBC1, PBRM1, CRTC2, CDK5RAP3, EPS8L2, WNT10B, ZMYND8, AEBP1, QSOX2, JARID2, TBX21, PGLYRP2, AHCY, NPM2, MEGF6, TTC16, AHI1, ZNF324, SPRED2, ATP13A1, AP1M1, ZMYM4, DBNDD1, LDLRAD4, ARL4C, PTGER4, UBXN4, PPP1R14D, MSI2, RGS9, MAPRE2, GNA15, CORO1C, FTH1, MPC1, BAK1, EIF5, NCDN, ZNF763, XPNPEP2, ABLIM2, RIN1, HHIP, ALDH16A1, LGTN, KBTBD11, FGF17, SNRNP200, ZNF25, RGS10, SVEP1, LRR1, CERK, CIMAP1A, MICAL2, TRAT1, SPTBN2, ATG16L1, FNDC8, SRSF2, RASSF7, ASIC4, DPEP1, LONP2, PKP3, NOP56, HSD17B14, FBXO6, PMVK, TDRD9, TAGLN2, NEK8, MAPKAPK3, ADGRG3, IGSF8, S100A5, SLC3A2, ZNRF2, GUCY1B1, CMIP, TRAPPC5, CD300A, STN1, ITK, SLC5A2, MED29, SIGIRR, DPAGT1, CHRNA3, ACAD9, PLTP, ATP9A, PAX7, TSNAX, SERPINI1, RAD54L, CAPN10, CTIF, USF1, NUDT14, ABCA2, ZNF276, PTCHD1, IFFO2, LRRFIP1, CEP85L, COMMD4, PHF7, EFCC1, PPP2R5C, STKLD1, NBPF1, DLC1, RPL18, SYNE3, AKAP10, DYNC1H1, CLEC11A, SLC25A38, MS4A14, GNAS, ZNF862, ERICH6, HEXD, UBASH3B, MREG, TSPOAP1, KIF3A, SLC23A1, PLA2G15, EPN2, IL4, FASTKD2, MOB2, ZBTB37, ITFG1, IDNK, RAP1GDS1, SRP19, HIVEP1, BACH2, RCSD1, ATAD3B, RNPEPL1, IL36G, TAF8, DCTN5, PRPF8, EDEM1, PPM1A, DUS2, AOPEP, PARP10, PPARGC1B, SARS2, NUBP2, GOLGA5, ARHGAP24, H4C1, ATP6V1F, PEAK1, POLE, BCAS1, BIK, MRGBP, PLAAT3, SLC25A29, INPP5A, INTS1, NEDD9, TUT4, ABHD11, SLC39A13, GFRA4, ARK2C, HINT2, BCL9, SLC35D4, MYO5B, E2F2, ANKFN1, DCUN1D1, METTL26, PSAP, EEPD1, COTL1, THY1, PEX26, UMODL1, DOK2, CTBP1, IGSF9, IL7R, PTMA, NFASC, CFAP251, TPK1, GLB1L, BCAS4, CTSZ, ITIH4, CYTH4, CALR, ACSBG1, ZFP36L2, GLIS1, NRCAM, EIF2B4, CYB561, NFATC3, RASA3, MYO18A, RB1, SLC25A15, DNAH1, ZNF837, BCAN, ENOX1, HSD17B4, EXOC3, NAT9, MPND, HOOK2, GAB4, ZMYND10, SSR2, FOXK2, POR, BMPER, ITM2A, ZPR1, CYTH1, HHEX, GLB1, SMPD3, ASAP1, STMN3, EIF3A, CD244, PRKAR1B, GTF2I, PCSK5, PARD3, UBE2J1, MORN1, KLHDC4, PLEKHM1, FASLG, CEP135, STAT3, PAOX, EXOC5, VTI1A, SCN3A, GORASP2, LANCL2, CCDC88A, ADM2, TMCC1, POLG, SLC39A11, CD82, MBNL1, PTPRF, TGFB1I1, DEDD2, PPP1CA, SPSB3, FAM219A, PALS1, TTC7A, SFT2D3, DSTN, BRME1, PHB1, NTRK1, PPP1R12A, CXXC5, GLCCI1, DLK1, CD63, RABEP2, SLC9A1, YWHAG, RNF214, SLC66A2, DIPK1B, UBXN8, HMBS, NAGK, LMBRD2, SHOX2, GPC6, HSD17B12, DGKG, DLGAP1, MOB3C, ARAP2, SDC1, LRP1B, TRANK1, IGSF6, NTNG1, ZNF831, VPS18, RPTOR, SBK1, KANSL1L, LCK, NOTCH1, STAT4, ZNF521, XKR6, EPG5, KRTAP10-11, RILP, CSGALNACT2, VDR, CXXC1, CMYA5, TAF3, GINM1, SDF2L1, TLE2, SLC38A12, SLC15A4, KCNJ9, KCNJ14, CDH4, HSPH1, CEP170B, BTBD9, NPY, BDH1, TMC4, MTCL2, CLK2, RETN, ABHD1, ID1, PAK4, KCNF1, SGCD, LRRC15, XRCC2, BMF, PEX16, ZNF579, CHRNA5, WDR5B, SLA, SCAMP3, SAFB2, TCP11L1, IQSEC1, GPR25, SRP14, CABP7, MAP1A, AFG2A, NHERF1, RGS16, CHST11, S100A2, GDF10, RAG2, CHCHD6, TTLL11, LIG1, AKAP13, DMAC2L, FOXP4, IQCN, TBC1D10C, BAIAP3, ATP2A1, SLC25A25, ME3, ERGIC1, PRMT7, CMPK2, DVL2, KCNMA1, SARDH, SLC5A10, UROC1, PYHIN1, RFT1, LTBP1, SHANK3, PDXP, ALKBH2, ATP4B, SCRN3, DPYSL5, DFFB, CD96, AFF1, SLC35A3, MYO3A, CLIP1, LNPEP, CENATAC, CD4, SS18L1, PRRX2, MYL2, COXFA4, ODC1, VAC14, HERC5, TRAF1, GSE1, TNFRSF10D, ZNF362, ATP8B2, PAFAH2, UCKL1, BRMS1, CAMTA1, BCR, FLNB, DMTN, MEGF11, PPP3CA, BCL3, SNAP47, SUSD6, PLBD2, SETDB2, CELSR1, KDM6B, DMPK, CDH7, MROH8, NIBAN3, LRP1, CUX1, CFAP65, PXMP4, MACROD2, MTSS1, CAB39L, SACK1E, TNFRSF1B, MICAL3, PHF19, CRIP2, NEDD4L, H3C1, SH2D3C, OSBPL5, ZNF683, SLC27A5, MGMT, ADAMTSL2, BCL2L1, CD81, PAPPA, CST5, ALAS1, PLEKHA2, ZFP64, ADARB2, FAM169A, DIS3L2, CHLSN, NECTIN1, LMTK2, RASAL1, ANKRD9, PRKAG2, LCP2, ZBTB7B, ZBTB45, TMEM143, KIF1A, NFKB1, LRRC1, SUSD1, DIABLO, SH3BP5, CCSER2, SLC2A4RG, COX19, RBPJL, ZNF526, CD2AP, NRBP1, IL2RG, COMMD7, CD72, RNF215, HEMGN, PALLD, ABHD12B, DOCK9, SLX4IP, ADAMTS17, HMGA1, NRTN, LYPD6, DNAJC1, VPS9D1, CRYL1, TP53BP1, AKT3, PXDN, CELA1, GARIN4, TOM1L2, PTCRA, TRPM2, CIRSR, SHB, IL17C, GJC2, SHANK1, IL32, PIP4P2, ZSCAN10, TOX, TGFBR2, ATN1, R3HDM4, MAG, RASSF1, UNG, TH, BARHL1, CTDSP1, HIC1, LKAAEAR1, SMG6, THADA, AGPAT2, GUK1, SH2D2A, TK2, MORN3, TFAP2E, NDUFS8, CRIP1, AP4B1, CDHR1, MTSS2, HNF1A, NRROS, ODAD2, RPS5, ZNRF1, ENO3, MRPL38, IGSF3, IFT20, PNPLA7, LRRC8D, NLE1, HPSE, KLC1, HIVEP2, GRK5, SLC48A1, ZNF341, SEC11A, UAP1L1, RAD23A, YTHDF2, KLHL32, ATG101, DBP, SLC39A1, MATCAP2, GNAO1, PRPF40B, MED4, RNF44, USP24, CHMP4B, MYLK, NKAIN1, CFAP92, KEAP1, ENTPD6, LRRC41, VWA8, KIFC2, HNRNPF, RBCK1, DCUN1D2, LMO2, DYNC2I1, RHPN2, CD84, TBC1D19, IFITM3, RPS6KB2, CBR3, SIVA1, DAB1, RABGGTA, IL5RA, MIS18BP1, RGSL1, VCPKMT, FGR, PREB, BSN, DDX51, PBXIP1, PMF1, BCL9L, NUF2, PPM1L, SSBP4, RASAL3, PLCL1, SOX18, ARPP21, RGS12, LGR6, PRR5-ARHGAP8, DUS3L, UCK2, SLC7A5, SDE2, PTPRN2, ESR1, KAZALD1, PEPD, SRPK3, TET3, FOXO4, TOX2, ISYNA1, CD8B, SLA2, CYTH2, TLCD5, PAPOLA, RPS11, MYOM2, HSPA12A, CA5A, RHEX, DMAP1, ZFAT, HIVEP3, XXYLT1, YIF1A, TSPAN11, NCKAP1L, DIP2C, FKBP5, FNDC5, TAS1R1, CD226, CDKL1, ERBIN, EMILIN1, AZIN1, CDKN2D, ADAP1, NEK1, ADAM29, BAP1, CREB3L4, PGGHG, ZNF664, NAB1, PRKD2, WRNIP1, MUS81, PANK4, CAMK4, ITPK1, TNFRSF18, FAM131C, SPNS2, C12orf43, TPGS1, SLC25A44, JMJD6, ANK2, TRIM46, EFNA3, SEC14L2, SLC29A1, STX5, ARHGAP25, MLXIP, RGR, ZNF451, TMEM80, ZFYVE19, INF2, UCP2, FYCO1, GMPPA, ZBP1, DDX31, RIMS3, LTBP4, RPL13A, ABHD8, CDT1, ATP2A3, FAM53B, TENM1, ZNF792, IDH3B, YEATS2, MIB2, TACC2, SLC25A4, SLC12A7, ITPKB, PKM, ARMC2, FAM107B, MYT1, S100Z, RAB34, HM13, ZBTB20, REPIN1, DIP2B, TRPV1, PTDSS2, RGS3, OSBP2, CFAP20, PFKFB3, RNF31, GLG1, NINJ2, IBA57, NCAPG2, SLC41A3, KLHDC3, PLAAT2, SETD1B, TNFSF8, ANKRD27, CRISPLD2, SH3RF3, SERPINF2, CCDC88C, NPFF, FER, GAK, GPR160, MTG1, PLEKHM3, MFAP4, DEAF1, LAMA5, STAT1, SKI, ACP4, MAD2L2, DOP1B, FBLN2, COX7C, HHAT, PCED1A, ST8SIA1, CHD7, AP1M2, RPS6KA2, GLS, SLC9D1, ARHGEF1, NEU4, NBN, SAV1, WNT10A, CD247, IQCB1, TBC1D2B, FARSA, SKIL, SVIP, MAN2C1, LSM7, ITGAE, STK16, NOL9, ETV6, OPRL1, MAX, ATP9B, DDX52, FOXH1, SNU13, TRMT61B, DNAJA3, ELK3, C6orf89, SEMA4D, PER1, KPNA6, MAPK1IP1L, BFSP2, SASH3, VPS33A, SLX1B, FES, PEDS1-UBE2V1, NFIL3, CIRBP, SH3BP1, LIMD1, RIPOR1, GRK3, SPAG8, B3GNT3, MED21, SETD7, ADAT2, GDPD3, IL36A, POLL, FMNL1, TXN2, DOCK2, TBC1D10A, TFF3, ERC1, DPCD, ZNF223, WDR1, RNFT2, ATXN7L1, ARFGEF1, UBOX5, AKAP11, CPNE2, GPR146, GAA, VRK3, FAM194C, ANP32A, CALY, TANC1, SSX2IP, SYK, ALMS1, GLT1D1, TLR9, NKX3-1, USP4, EPHA2, ADPRHL1, FUOM, JPH3, LAG3, BLK, SEC31B, ZNF337, ACACA, IQSEC3, CCAR2, VAV3, DUSP2, CFL1, CCN4, TMEM123, ZNF446, TAC4, RAPGEF3, RAD51B, TCEA2, EGLN3, RND3, GMDS, KCNN3, HSF1, KCNAB1, WWC1, LRRC37A3, DGKZ, ELF1, MNT, MAN2A2, USP30, HS3ST3B1, KIF26B, HBEGF, RAB5C, FBXW11, PSMD9, GNB1L, PRAP1, NT5C, MLLT6, POLR3A, CEP70, CCAR1, ABCC5, KIAA0319L, STING1, KIAA1549, RET, ADAMTS2, DOCK3, BCAT1, ARHGAP26, CBX6, RIN2, CDPF1, SSH2, COA6, NTPCR, FBXL16, SPACA4, TTLL10, CLIC4, BIN2, RCOR1, JAZF1, EIF4E3, CUEDC1, ACSF3, PCSK6, P2RX1, ARL8B, ENTHD1, RNF220, SHLD1, PTTG1IP, TNFRSF21, FCHSD2, RER1, ELFN1, TTC21A, RIPOR3, TREML2, KRTAP17-1, TARBP2, GPR132, SPSB1, PRPF18, NOS3, OXLD1, AIP, PHF21A, HAMP, ABHD17B, STK39, ALKBH5, ST3GAL2, SBF1, HPD, PDGFA, SRC, PDE6D, NT5C2, TMED4, GSG1L, PYCR3, FPGS, EFCAB11, CAVIN1, EXOC3L4, TBL1XR1, CCSER1, MYL11, TINAGL1, BAZ2A, BTG2, KPNA1, QTGAL, ADAMTS13, SDCCAG8, MICOS10, ALX4, CAMKMT, ODAD1, SCUBE1, JAG2, PACS1, GALNT6, IFT43, SLC43A2, ABTB3, CRYBB1, MFHAS1, PSMC3, CDK6, FUT6, ATP10D, SYPL1, CHFR, TIGD5, H1-4, CXCR5, SCNN1A, SMOX, RIOK2, ABHD14A, MVB12B, PTPRD, PIP4K2A, SEH1L, HSH2D, CAMK1D, NUP93, SESTD1, SLC25A51, DAAM1, ADGRG5, ANKLE2, ADAMTS7, GRID1, RAB14, TMEM230, RASSF8, RENBP, METTL21A, ZDHHC22, TARBP1, PEBP4, PLCH1, BLOC1S1, CD7, GNPTG, EYA2, DIO3, ANXA5, CORO1A, TTN, WTAP, STXBP1, SYT7, MAPK7, CACFD1, ZNRF3, PKIA, ICOSLG, PTPN18, ZBTB18, SLC9A9, PCP2, SNX32, FBXW7, PDHX, ANAPC10, MTCL3, MMP17, CCL25, CEBPE, PRNP, PARVB, ZBTB46, DLG4, ECE1, AURKAIP1, SPECC1L, PFN1, PIGQ, NKD2, NBEAL1, LARGE2, CFDP1, FGFRL1, PXN, TNFAIP1, SP6, TPST2, KIF6, NAPRT, CIAO3, ITIH3, CERS2, KLHDC9, CXorf65, OGFR, FUT7, ARFGAP1, KASH5, OLFM2, FURIN, PACSIN2, TRAF5, ZZEF1, SLC32A1, METAP1, CCDC40, CBL, DRC4, KLF16, SLCO3A1, PRPF6, DDX50, SH3BP2, AUTS2, CHRNB4, MNS1, FADS3, STK4, GRK1, CCDC107, ZFP36, METTL23, CDC25A, DIAPH1, LRRN4, SLC67A1, ANKS1B, NOL12, TIAM1, LENG1, ARL3, NCBP1, RAD21L1, MIDN, NR4A1, CDC16, CYBA, CLSPN, BRD1, ELMO2, THOC6, KRT72, CDH17, PLEKHG2, GMEB2, OSM, DBH, ICAM2, AMZ2, IL20RB, DGKD, CNTRL, GOT1, EXTL1, IFTAP, VSX1, ABHD14B, AP1S1, NRBP2, WNT8B, FAM151A, CFAP157, ATG5, DNAJC17, PSMG3, VSIR, DMWD, BCOR, VASP, CPAMD8, CAPZB, CD1A, MYO9A, MYH7B, SCAI, CD69, MIDEAS, IRF9, KHK, ARSJ, WDFY2, PFDN1, GAD2, ZC3H18, REC8, JMJD8, MARK2, RNF125, FRMD4B, CYS1, NRXN2, FLI1, PDE2A, MAP2K5, PSMB2, SOS2, TM7SF3, MYEOV, RBM14, SNRNP70, PPIL3, PALB2, H1-1, SLC38A11, XAB2, VPS13D, C22orf39, ZBTB2, MLH3, KISS1R, DCLK3, ZNF512B, TRAF3IP3, ARHGEF7, TNIP3, ATP2B2, ADD1, SLC38A1, AHRR, C1orf174, EFNA2, ITPR1, DTNBP1, MTFP1, TMC6, COL18A1, MTMR1, ERI3, SP1, ZNF556, NAE1, ATP5MJ, ARMC5, ARHGAP18, THRAP3, PIK3R5, FARS2, RAP1GAP2, SH3KBP1, SMARCA4, PDE6G, H2BC5, GALNT2, CCDC116, EDAR, STRN4, PTMS, GAL3ST2, RIN3, GPC2, OSBPL3, IL17A, RBL1, MTG2, PPP2R5D, HEXIM1, NDC1, CDK9, PEX3, DNM2, R3HDML, LRRC8A, ZMIZ1, SNX29, AMZ1, MCRIP2, ZMAT5, AVP, GFUS, RCAN1, NEIL1, GNG7, ZNF652, KSR1, MRPL48, CNR2, PTP4A2, GAS2L2, PPP6R2, RUNX1, STK24, RRAGD, CLTCL1, RRP1, NFE2L2, TNFRSF1A, CD28, SSBP2, CTSA, ASPSCR1, PRR30, MUC20, PEX5, LDLRAP1, MYL5, TRPC4AP, CBFA2T3, SCML4, ST18, FAM81A, ARMC12, PALD1, MYO1F, LRRC2, RBM33, PSTPIP2, HCFC1R1, ACY1, RORC, ABCC1, B4GALNT4, BHLHE23, VANGL1, UTP6, SLC35E1, SULT1A3, CA10, LY9, MYLK2, MROH6, PPP1R13B, JTB, S1PR5, PCIF1, FBLN7, NR2F6, BOP1, CACNB1, LIME1, CNOT3, STOX1, ATP2B4, MADCAM1, RAB20, FLNC, TRAF3, NES, CHI3L2, METTL16, BICD1, EEF1D, NCOA5, H4C2, ANLN, COMMD5, EMP3, CELF2, GPC1, MLNR, SYCE1L, RNF166, TANGO6, MFSD11, MCM8, ATP6V0A4, DNAH17, NSMF, HAGHL, PKP1, TAFA5, KERA, CLEC16A, TXNRD2, NECTIN4, NUMBL, PRDX2, RDH5, CDKN1A, TIMM13, SPO11, EHMT1, CCL13, DSCAML1, CACNA2D4, NRP2, CYB561D2, CCND3, SLC68A1, STAT5A, KCNH8, TGFBR3, DYRK3, TNRC6B, MAN1A2, SC5D, HEYL, GRB10, NAA40, TBCD, TBPL1, PIAS2, EARS2, RAD9A, PPP2R5E, ZFPM2, H2AX, AMBRA1, ASPHD2, SLCO4C1, HBS1L, MIEF1, EVI5L, SLC25A42, NEK4, PSME1, CDS2, KBTBD8, CYFIP2, NOTCH3, NAA10, HIPK1, EPB41, CRYGS, PML, SYNJ2, PCSK7, GOLGA3, MCAM, UBA6, SLC35H1, NLRP6, ZNF445, CD58, PTPN1, RGCC, ATG4D, FBXW4, WNT6, IER2, ABCC11, TG, DDX59, ZNF107, GNAQ, LEF1, ZRANB3, BET1L, TRAP1, CD44, SUN5, CCDC9B, DDX18, MANF, GATAD2A, MS4A7, FECH, SSRP1, TUBB1, CHD9, SLC24A3, B9D2, MAPKAP1, DCLRE1A, CD248, IQGAP3, UBE2D2, PIAS4, ARC, INSL3, CLDN6, ANKRD13D, RSAD2, FIZ1, SULT1A4, PFKP, NADSYN1, MXRA7, DENND2D, AKNA, SLC14A2, FBXL13, CD79A, PIGR, MKNK1, TMEM63A, IL12RB2, NBAS, ZP1, TTC13, CRKL, PTCH1, METTL9, ENG, ARHGEF10, ERN1, NCK2, DCLRE1B, RIMS2, RSRC1, HIRA, RFTN1, GABRB3, CEP19, TTYH2, TBC1D21, LRRC27, FBN3, SLC6A6, ZFYVE28, TSPAN4, KRABD2, CAGE1, IGSF11, CLN6, PRR5, HK1, VEGFB, ANXA9, SIPA1L1, PCNT, MRPL34, E2F1, ZC3H6, PPP1R14A, FBP1, SUPT4H1, PPP1R1C, RAB11FIP4, GRAMD4, RASGRF1, DNAJB5, CPNE4, STK17B, EMID1, STAG3, TCERG1L, IDH3G, MAD1L1, ZNF775, TRPM1, ABCG1, SPTBN1, TRAF3IP2, CDK5RAP2, RRP1B, SYN3, KRT2, NARF, MBOAT1, FANK1, MME, RNF167, FLT1, NUDT3, FAM162A, RASSF4, ZDHHC20, CNIH2, CDC42SE2, ADA, ZNF662, TMEM132D, GCSAML, P2RX3, WDR33, ZBTB16, MEI1, HES1, ARAP1, DDA1, TPGS2, ADH5, SDF4, FBXL12, NCOR2, DAB2IP, PALM3, CFAP97, TMEM39B, CCBE1, NUP107, BEST1, GPR17, ITGA6, DDX56, C21orf58, USP20, DARS2, SEMA4A, PWWP2B, PTPN6, NANOS3, MSN, SNAI1, SEC31A, HNRNPU, TPM4, SLC43A3, SPON2, WNT4, RCBTB2, PDE4C, CARNS1, ACOXL, ERGIC3, EIF3B, SH3GL1, SSR4, BIN3, TSC22D4, GDF2, CABLES1, ULK1, ANAPC2, NR4A3, MRPS12, CD3E, ABCA4, RAB8A, LATS1, PTPN2, GID8, CASTOR1, MEA1, KCP, PRAG1, ARID1A, ZNF696, SMAP1, AQP10, MED16, MAN1C1, RCOR2, TDP2, FADD, FAM221B, ITGB6, ELOA, CARMIL2, DNMT3L, NEIL3, SNRPB, ATP11B, TRMU, SOCS4, COL6A2, UBE2G1, SCRN2, ZNF718, PIK3R6, AGPAT5, TRPV3, SPI1, ATP5F1B, HTR5A, ST3GAL1, PHYHIP, CSTB, LIMS2, PRKCZ, PTPRCAP, DNAJB6, ADAMTS10, DNAJB13, RPS19BP1, MEF2D, ATAD3C, FOXN2, DNASE1, SLC2A12, LRIG1, SPHK2, IGF2R, SCP2, NRIP1, LTBP3, AMFR, KLF17, EIF2B2, TRERF1, BNIP3L, RAP1GAP, MTA1, JADE2, TSEN15, RPS29, BYSL, VGF, CBX4, MOB3B, SMIM3, PPP6R1, BEND6, POLR2L, LRRC46, OXTR, NANOS1, XPO4, UGP2, ASIC1, DHX32, FAXDC2, TTC7B, RTN2, ANKFY1, ANKS1A, DEGS2, TRA2B, SLC1A7, PGBDF, ESRRG, BEST2, RAC2, ORAI2, HCN4, FNTB, RETNLB, FBXL14, TBC1D22A, DGKA, VRK1, POLDIP2, UNC93B1, SIDT1, ARMC7, TMC8, CYP4F2, APOA5, ZNF7, CDH23, EFCAB14, MCM4, TRIT1, FAM3B, PLCXD2, ANO9, NBPF3, APOBEC3B, BID, CTCF, ZNF101, NMRAL1, MTCL1, DOHH, PSKH1, IFIT3, PCYOX1, IL4R, CPLX1, NIPBL, RUNX2, FRMPD1, CRACR2B, SPINK4, GCNT1, FAM167B, BFSP1, PRKCB, PPP2R3A, ANTKMT, AK8, ACY3, TBC1D20, SIN3B, LGALS1, SH3TC1, TNFRSF12A, UBE2E1, SEC22B, LEFTY1, NOTUM, KRT10, ACER1, PCBP3, RAB3IP, SCRIB, PDCD6, IL17RD, DNMT3B, LIPC, NPR2, CXCR3, GALP, PTPRE, CLK1, KCNG2, SPINT2, ELOVL5, LCT, PHC3, POU2F2, MAVS, S100A3, FCGRT, RNF135, DLG2, RAB40C, S100A6, PTPRS, MYO18B, ARMC6, SYNRG, PIGX, PLEC, AP2A2, RGS19, ACTRT2, PTPRK, GGT7, EXOSC7, C9orf85, CIZ1, MSH2, EHD2, DCST2, UBE2L3, GRK2, ACADVL, LFNG, RNF43, SCGB1C1, POLR3F, IRF2BPL, CRTAP, ISLR2, OVGP1, ATP5ME, CORO1B, CCDC12, SPATA24, SPOCK1, MBD1, RAB11FIP1, MACROD1, FMNL3, ZFP41, MANBAL, UQCRFS1, EMC9, GRIN1, UNKL, SLC25A26, CTU2, ZGPAT, PIK3CD, ASPRV1, EIF2S1, SBNO2, TRIM8, ZNF839, MAPK3, TTI1, JMY, COQ8B, PLXNA4, CHDH, PLCH2, SLC17A7, TXLNA, ZNF22, CALHM3, STATH, MTRES1, H3C2, CDK3, FAM178B, MAP3K12, CA11, GTF3C1, PAQR5, NPRL2, SEMA7A, GRK6, WNT9B, KMT2E, NPC1, AARS1, SERINC2, NEGR1, SIPA1L2, ORAI1, SMCO1, ATAD2B, TNFRSF4, FZR1, TGFB1, SUFU, TIA1, TOMM34, RRP36, TESK1, DIDO1, SLCO4A1, SELPLG, WBP1L, PGLS, PRAM1, TSHZ1, ANXA11, TMEM250, WDR74, PDE3A, GALNS, WDR70, UPP2, YTHDF1, NSFL1C, SLC7A6, FITM1, TIGAR, PYGB, COBL, PHKA1, CCDC137, CNST, FOXP1, KLHL29, BTD, LCP1, TFB2M, CTSD, GALNT7, REXO1, CCDC167, MAML2, SMAD6, CCDC85C

Column: DataSheet_1.xls-TF_targets_Fig_2A-E2A_DN4_ChIP-seq
Caption: Advanced qPCR mix (Wisent). Primer sequences used for specific mRNA amplification are listed in **Supplemental Table S1**  Click here for additional data file
Genes (321): ARL5C, SLC3A1, CLVS1, AKAP12, SHISA2, TRPV4, XKR4, FBXO34, CHRAC1, PBX1, ODAD1, CR2, AS3MT, TNK2, CEP57L1, EPHA7, RPS4X, AFF2, NXPH1, DACT1, CSPG4, ZBTB4, AK2, LRRC28, PDIA5, EXOC4, AQP4, ZC3H18, IGSF10, HSDL2, CDC27, UBE2U, LRTM1, EIF4ENIF1, SYF2, AK5, DOCK2, SULF1, TJP2, ERGIC2, GDI2, NRDC, TLE6, FUT8, ACVR2A, PREX1, CDK20, FGFR2, AXIN2, LARGE1, CSNK1E, TAOK1, GULP1, ROBO1, RASGRF1, CKAP5, SMAP2, SLC16A9, ECD, ADGRL3, CENPF, SLC44A1, PDIA6, ADIPOQ, DEAF1, PGK2, DDIT4, RDH10, ATP7A, IYD, CCN1, YBX3, ENDOU, TECRL, WWC2, TOM1L2, POU4F1, GRB7, POFUT3, CFLAR, FEZF2, KLF17, RRM1, ETV1, FBXL12, TRIM33, AMOTL2, FBXW4, PRICKLE1, CAP2, KCNN2, FKBP3, SERTAD2, DPY19L1, RABGGTA, SLC30A10, MAGI2, PROX1, SOCS3, P4HA2, MALT1, ANTXR1, STIM1, CDK5RAP2, LEP, IGSF3, RAB33A, KSR1, VWF, PROCA1, COX4I1, PAK3, SFI1, SMO, NPFFR2, PAK1IP1, CHL1, KIAA1217, PIK3C2A, TNFSF14, CNBD1, CACNG2, SLK, UPB1, COG1, TBC1D23, SNRPE, TBC1D1, HAPLN1, RPAP3, ABHD10, FAM163B, AZIN1, SLC10A1, HDHD5, NTF3, TIAM1, LY86, FOXK1, VSTM2L, SHQ1, UTY, CAPN13, MYCN, PEX2, ZSCAN10, PROK2, MYLIP, TRAF2, TRO, SPO11, ZC3H12A, KCTD16, EFCC1, NTRK2, ARFGAP2, LETM2, FAM180A, EPAS1, BAZ2B, KCNH5, EFNB1, PGBD1, BRDT, ESR1, ATF7, MYC, CDKN1C, TLE4, AANAT, TMEM164, NYX, LMX1B, AUTS2, TPST2, MREG, VAC14, DLC1, LSAMP, NCOA1, NPY2R, JPH1, ANGPT1, RFLNB, IZUMO1, METTL27, MON2, MEX3C, ACSL5, LAG3, ERH, POLL, TXNL1, PARN, TMED8, ZFP36L2, LMO7, IL1RAPL1, MRPS10, ANK1, ITGA11, NT5C2, TGFBR2, BZW2, TMEM170A, POLR3K, SPSB1, BCL11A, CBFA2T3, HNRNPLL, PAG1, ESRP2, CRTAP, ST8SIA1, SAMD9L, MAK, EIF3H, OPALIN, MDGA1, NIPA1, SLCO5A1, WDR45B, EPHB1, VWA3B, LZTS3, XBP1, TYRP1, ACOXL, ATP7B, RNF128, SSH2, CNTNAP3, PIK3R5, MAP2K6, ANO2, STMN2, TMEM212, CACNA1D, UNC13B, SCNN1A, ZDHHC15, TSPAN8, ATL2, SLC9A9, MDGA2, SGMS2, VAV3, RAB10, RALGDS, RPP21, SEPSECS, NEFH, LMO4, RYR1, ALDH7A1, NELL1, FBXO15, ACACB, CAMK2G, PLXDC2, TMSB4X, RP1, ARPP21, CDK8, SCN11A, DSCAM, GRAMD2B, PDIA4, RFX5, BBX, ALOX5AP, ROBO2, PRKAA2, LRRK1, FBXO47, TOX3, DMD, TMED9, NCS1, ARID1B, CARTPT, NAA20, LCTL, GPIHBP1, SLC16A5, GAL, MTMR7, PGM2L1, JAG1, EEF2K, MNS1, MGAT5, KLHL4, TMEM215, UQCC1, GNA15, TAF1B, XPA, LIMCH1, KAZN, CIBAR2, SPNS2, B4GALT1, PITPNM2, SLC35B3, SCYL1, CPSF4L, USP39, SMAD1, ST6GALNAC5, SNAI3, ASRGL1, ATP12A, ENPP3, CELF1, NDST4, HHAT, PSMG1, CALB1, FAM174A, PSD3

Column: DataSheet_1.xls-TF_targets_Fig_2A-E2A_DN3_ChIP-seq
Caption: Advanced qPCR mix (Wisent). Primer sequences used for specific mRNA amplification are listed in **Supplemental Table S1**  Click here for additional data file
Genes (561): B4GALT5, GNA15, CREBBP, MEF2B, DLST, CHL1, BCL2L11, VWA3B, MYLIP, ATF7, HCK, PEX2, GNL3L, ANTXR1, CXCR5, FGFR2, TAF1B, QSOX2, PRMT5, MT-ND5, SSH2, PPT1, NTF3, ANKRD60, PGPEP1L, ABHD10, TRAF2, ELMO1, ACACB, TLE6, NXPH1, CSF2RA, SLC16A5, MYMK, NFIX, STAT3, NAA20, DHCR7, BIRC5, LETM2, TRPT1, TMEM115, FBXW4, JAKMIP1, ZDHHC15, CD3E, VWF, RFX5, MTMR7, LZTS3, MAK, EMC3, TRPV4, MTG2, TPST2, FUT8, DOCK2, FKBP3, ANK1, GRAMD2B, HMGB2, RAD51B, AZIN1, SELPLG, TMEM204, FOXK1, NINJ2, ENPP5, ACOXL, E2F2, SLC5A9, PPM1H, GSE1, ROBO1, TMEM215, FBXL17, HDHD5, SEPSECS, KLHL42, GSDMC, STX8, LY96, TRAT1, TBC1D1, TNK2, EIF4ENIF1, BRDT, JARID2, MT-ND1, MCF2L, CBFA2T3, RTL5, SLC7A3, PREX1, GTF2H1, PPTC7, MTCH1, AS3MT, AUTS2, TRIP6, GNG4, DNAAF5, ZAP70, MGAT5, SHQ1, ITPR2, SVIL, KBTBD8, CLVS1, SULF1, BARD1, KSR1, GALNT2, ZCCHC7, CYP27A1, SFI1, CFAP53, ECD, XPO4, SLC16A1, PGF, PI4KB, SHISA2, TIMD4, NEFH, KDR, RPAP3, SLC35B3, ABI3, SLC9A9, MSH4, ANXA2, TMEM170A, LRP11, HEXB, PROCA1, TLE4, KHDRBS1, KCNH5, TLCD5, ATP7A, KCNN2, CAMK2G, TMEM164, XBP1, IRF2BP2, ARFGAP2, SLC37A1, CRYBA4, ERRFI1, SCYL1, DIRAS2, ASRGL1, YBX1, BZW2, PCTP, SSBP3, PIK3R5, MYCN, TAOK1, PGK2, NDST4, RABGGTA, CHRAC1, ENGASE, ATOH8, EFCC1, VAMP1, STMN2, GPR25, BRI3, SAMD9L, SYT13, POLR3K, DGAT2L6, ST6GALNAC5, ASB1, MTHFD1L, TJP2, CDK5RAP2, NRF1, COX4I1, TRAK1, SSH1, FAM117A, PSMD9, TOX3, MAD1L1, ITGA8, LEP, HACD4, ESRP2, PDIA5, EEIG1, FBXO47, SERTAD2, COG1, MAN1A2, CMC1, PDGFB, HEMK1, CAP2, NPFFR2, SCGB1A1, ATL2, SMO, ITGA6, TNFSF14, UNC5A, TMSB4X, LPXN, DCDC1, TECRL, CD44, BCL11A, GGH, FBLN1, HAPLN1, UTY, MAGI2, LARGE1, TCF7, SLCO5A1, LAG3, CDS2, JDP2, MTOR, ADIPOQ, CFAP251, OPHN1, SENP2, EFCAB9, UBE2U, LIMCH1, LY75, GPER1, ZBTB4, PRKAA2, STIM1, PLEKHF2, FAM178B, ZAR1L, KCNV2, CLEC16A, CDV3, IDH2, BMP7, LCTL, AANAT, HIF1A, CDC27, PKIG, WFS1, SIPA1L1, FAM163B, TNFSF11, RASGRF1, NTRK2, PROX1, SLA2, TUBB3, MTM1, CDK20, LMX1A, G6PC1, PPP1R9B, CUX1, TMEM182, TMEM212, SLC3A1, CSPG4, NCOA1, CBX4, IYD, CACNB4, SYF2, PLXDC2, AK2, LMX1B, POU4F1, EPHA2, PAG1, CD82, ZBTB10, PDIA4, ZFP36L2, MOCS1, POLL, GFRA4, METTL27, FBXL12, USP42, SOX2, AQP4, LMO7, PTPRE, PIGY, SLK, MAFB, RP1, ETV1, ZC3H12A, RPL31, TIAM1, CLMN, UNC13B, CACNG2, GFI1B, SOCS3, RAB11FIP4, RBM38, FBXO34, BBX, CHAD, XPA, ATP12A, ANO6, SDHB, KALRN, LRRK1, DSCAM, PDSS2, WDFY3, SLC60A1, NOTCH3, IZUMO1, PSAP, AK5, STARD9, MEX3C, PRRC2B, SLC66A3, RGS14, TRIM33, SCN11A, EDN2, UNC5CL, BCAT1, HES1, PRKCB, ARPP21, B3GNT7, EFNB1, NPY2R, CARD10, PGK1, OXCT1, PTPN14, DNMBP, CTNNA1, EPHA7, FBXO15, ANKAR, AXIN2, TNS3, STC1, ALDH3B1, REXO1, DPY19L1, SLC35B1, SPATS1, TPT1, EMID1, HELZ, MGAT4A, PTPRJ, GDI2, CCDC88B, AKAP12, PSD3, UBTD2, LRP5, SLC12A2, RGS10, GALK1, EPHB1, PRODH, CPSF4L, PITPNB, NRP1, CEP57L1, CR2, CCN1, ADCY7, URB2, YBX3, TSPAN8, RYR1, ARL5C, KCTD16, FBXO32, TMEM50B, TNFRSF1A, GTSF1L, IGSF3, ITGA11, TRO, TTYH3, PRDX4, PLEKHA1, ALOX5AP, TULP1, KLHL4, HIVEP3, PDIA6, ZSCAN10, NT5C2, SMAP2, GULP1, P4HA2, ETS1, DLC1, JPT1, TRIM29, XRCC6, PLXDC1, PRG2, TMPRSS6, TAMALIN, IGSF10, ANGPT1, MICAL2, ERGIC2, RPS4X, CDKN1C, JAG1, SORBS2, INTS1, GRIFIN, ANKRD28, ITPR1, HSPA4, PROK2, SLC44A1, DMD, TBC1D23, QPRT, PRSS38, MFSD11, NAXD, ODAD1, PTP4A3, CCND3, OSBPL9, B4GALT1, ACSL5, CIBAR2, SCNN1B, HDAC4, SRSF3, POLR2F, TGFBR2, GRTP1, MRPS26, BAZ2B, HS2ST1, BTG2, IFNGR2, MUC13, NELL1, RALGDS, MRC1, SPO11, AMMECR1, AFF1, FAM174A, MALT1, MESD, PAK1IP1, OPALIN, RPP21, TOX2, MYC, DDIT4, ATP7B, ITGA9, ABRA, CARTPT, XKR4, CCDC3, UQCC1, HRH3, GAS2L3, DEPDC7, MDGA1, SLC6A6, LRIG1, MRPS10, ID2, KLHL10, ARHGAP15, PSMD4, VRK1, ALDH7A1, AMOTL2, GAL, SASH1, USP39, TBC1D22A, CDK8, RAB10, THBS4, PSAT1, MINK1, ARID1B, WNT9B, HNRNPLL, TRADD, VAC14, ADAMTS14, NYX, SARDH, ACVR2A, CBS, CD200, TGM2, UACA, PAK3, CYP11A1, EEF2K, HIVEP2, IL1RAPL1, KLHL15, SMAD1, PODXL2, SGMS2, NDST1, SLC13A4, PJA1, TNNT2, FXYD4, LAD1, RDH10, DET1, RALGPS2, JAG2, DHX40, ENDOU, TLE3, MDGA2, CYP26A1, USP7, RAB3IP, MMADHC, AUH, LRRC28, ERH, ADGRL3, TMED8, LTBP4, ANO2, RNF128, PIK3C2A, TBKBP1, ACSF3, EGR3, UBL3, CYTH4, FARS2, PSMG1, PTPRN2
